Paper: PMC7805064
Source: Rummagene, which extracts columns of genes from supplementary tables. Genes are given as human symbols even where the study used another organism, and not in the table's order.

Column: 13062_2020_288_MOESM8_ESM.tsv--Target_name
Caption: been reported in DGIdb [26] or predicted to interact by HitPick [27] or SEA [2**8**]  Additional file 8
Genes (20): ESR1, ADRB1, SLC22A1, DRD2, ADRA2C, ADRA2B, CA1, CYP3A5, ADRA2A, HTR2A, CYP3A4, HRH1, CYP2C9, DRD1, CYP2D6, HTR2C, ABCB1, CYP1A2, CYP2C19, HTR1A

Column: 13062_2020_288_MOESM1_ESM.tsv--Gene_symbol
Caption: DILI and identified the genes associated with these phenotypes using the DisGeNET database v6.0 [**1**]  Additional file 1
Genes (766): CD86, SLC13A4, IL12RB1, GP1BA, COL1A2, SULT2B1, CD34, MAPK8IP3, ABCC2, BDH2, HMGCS2, GSTM5, MMP8, DENND1B, GSDMB, SLCO3A1, LMBRD1, GGT1, GBE1, MAN2B1, GRK4, RELA, BCL2, PLTP, CCL5, GPT, IL5, CPB2, ADAM8, ASGR2, CLN6, PEX11A, PZP, SOD1, NPC2, KCNIP2, IL7R, FGF2, PDCD1, AGT, CYP2B6, IFNA1, HGF, FBN1, CCR3, SMPD1, SCARB1, TMEM134, ETFB, RAC1, BAHCC1, FAS, HCCS, HIF1A, LSAMP, LEPR, PYGM, CYP7B1, PON1, THBS2, PCCA, GYS1, PAN2, HLA-DQB1, F2, SIRT1, APLP2, GABRR2, SPIB, TXN, DMWD, CYP1A2, MAFK, ABCB4, RNASE6, APOE, C3, ABCC1, CXCR2, TPP1, CXCR1, HSD11B2, PACC1, ACAN, ATP7B, CXCL12, TGFBR1, DHDDS, HPX, ICAM3, MMP2, ACADM, SLC2A2, MME, IL18, GABRA4, IFNG, KCNIP1, BID, ACADS, UNC93B1, ATG5, COL5A2, SOD3, UBA5, CBX7, PKMYT1, TREM1, HADHA, DNM3, DSG1, ACTA2, SORD, GSR, CCL11, AMT, GUCY2C, CA5A, GFER, SULT1E1, ALDH18A1, FUT7, ALPL, FADS2, MBOAT7, TF, TCTN1, NSMAF, MAGI2, CYP19A1, ADCYAP1R1, HHEX, TNFRSF1B, MANBA, GALNS, CCL8, CSF3R, KCNC4, PPT1, SERPINA6, GM2A, CD74, CYP2A6, BCL2L11, CD79B, PSKH1, SC5D, ABCB1, ST3GAL4, FMO3, INHBA, CLDN4, CNDP2, SRP72, CCL22, MAPK8IP1, SPOCK2, CTNNB1, CAST, IDUA, CEBPG, TYK2, FRAT1, FGFR2, LTF, TNFRSF1A, NLRX1, GATM, ADAM11, DDAH1, ELK4, SERPINE1, IDS, CFI, TAGLN2, NR1H4, LY96, SULT1B1, TMEM161A, FCGRT, APOF, UPF3A, THBS1, GLB1, PTGS2, NFE2L2, CAMP, OPA3, KRT18, NOS2, GNPTAB, PRICKLE3, CXCL9, PDE1A, WASL, SFTPC, JUND, TRIB1, LAMB3, IL1RAP, CALCRL, SLC7A7, F2RL3, CHRNA6, PYY, AASS, SCNN1D, COL14A1, STS, KIAA0319, SECTM1, HAVCR1, AMBP, CDH7, PCOLCE, SLC4A2, BIRC3, SLC15A1, SLPI, ITPR1, TYMS, PPFIA3, CD80, LCN2, SLCO1A2, ITGB6, F2R, GAST, PPFIA2, SOD2, TIMP2, MDH1, IL12A, ABCA5, MPO, REN, ST8SIA1, REEP5, IL4, PPARA, APOB, IFNAR2, CCL7, UBA7, NFATC4, PRF1, ACADVL, PFKM, MMADHC, MLYCD, MMACHC, PNP, SIM1, GSTA1, XBP1, NAGLU, ANXA2, CSF3, KRT7, IL18R1, CYP3A4, PDK4, SLC37A4, SLC30A4, HDAC2, GSTM3, FGF7, CAT, STC2, NR0B2, MYL5, CYBA, MEX3D, PCYT1A, ZSCAN31, HMOX1, EMX2, LRAT, BCL7A, CYP3A5, BCL2L1, CXCR5, FBXO21, TMEM39B, GALC, TUB, COLEC10, ALDOB, LOXL3, CP, SLC22A4, CYP1B1, GAA, ERAP2, VTN, CXCL6, AHR, FASN, EPPIN, PCCB, ARNT, CLEC16A, GABBR2, ERMAP, APOH, RNF216, CCDC88C, GC, INS, LCAT, GFRA1, MAP1LC3B, BCKDHA, DHRS7, DNAJB9, POMGNT1, ADRA1A, BBC3, LIFR, SLC25A13, IL18RAP, NQO1, CDH5, PYGL, IFNA2, F3, CNR2, CPT2, HK3, SOCS3, CACNA1S, FAHD2A, TLR4, GPR37L1, GRAMD1C, KRT37, CADPS2, PLAU, TGFB2, HSPA1A, PLOD2, ADAMTS1, CRISPLD2, GYG1, PACS2, MTTP, SLC26A6, FCMR, FLT1, MAP3K5, ETFA, PTHLH, FCN1, VWF, HRH2, CSF2, CCL16, IL12B, LOXL2, SLC15A2, PAX8, CCL17, MCCC1, S100A11, LGALS1, DHFR, CXCL8, HAO2, CCKBR, RHBG, TNFSF12, SGF29, DBP, ADIPOQ, CPS1, VEGFA, IFNAR1, ACACB, FGA, SLC35E1, BDH1, CCR5, TGFB1, CFD, MYC, PNPLA3, ETFDH, CDO1, SCAND1, EPHB3, ALAD, CCK, NFATC3, NHERF4, MMP3, BCAN, ABHD10, EPHX1, HPGDS, IL1RN, ASL, ZBTB7C, CYP4F12, SMAD3, PSD4, MTR, LTB4R, CYP2E1, PLXNB3, SUCLG1, DPP4, PSMA5, IL9R, APMAP, ADCYAP1, SOCS1, TTC13, IL22, CCL25, GSTM2, C1R, PPARD, CCR4, NEIL1, CLN3, CASP4, MMP9, TGFB3, GLA, RGN, DBT, ATOX1, KRT34, SERPINB2, TMEM147, LAMP3, JAK2, GYG2, TMED7, B3GAT1, SPATA20, GPNMB, ACKR4, FGF9, CCR1, IVD, EDA2R, CYP2C19, FST, ARSB, POMC, PEMT, CMA1, NUDT1, NAT2, NRP1, BTD, SERPINA1, LOX, GRK5, NDUFB2, CD9, TALDO1, LLPH, LIF, CCR8, SLC22A8, HOXA5, IL6, MED1, LPIN1, OAT, SREBF1, HLCS, PDGFC, ACYP2, IGFBP2, BAX, ALB, IFNA5, GSTP1, AMACR, LRP1B, CTSE, SLC25A15, LGALS3, OSM, DLD, CYP17A1, CYP27A1, CXCL11, GCLC, AFP, NTS, UCP2, IFNB1, RBMXL2, SGSH, SPP1, HMGCL, DSC2, IL6R, STAT4, LUM, PNMA8A, CD3D, SERPING1, IFNA8, MMP1, MAST3, MMP10, LIPA, TIMP3, VIM, NPC1, LGALS3BP, GLUD1, CCL2, SLC30A10, IL17A, GABBR1, CLU, NEU1, DSG3, C1RL, CD151, SERPINC1, TGFBR3, TREX2, ATF4, CXCL10, BST1, MST1R, IGF1, SPARC, AGL, HMGB1, CCL20, PLG, SERPINH1, F5, ABCG2, COL1A1, SLC22A5, FGF21, FASLG, ACE2, TMEM168, EIF2AK1, IL11, LDLR, CCN2, MCCC2, CALCR, SLC25A20, GPD1L, TIMP1, CLN5, CR2, TNFRSF10B, CXCR3, TESK1, CXCL3, ECHDC1, MTRR, NR1I2, MAFG, NEK11, HLA-DRB1, CXCL1, CTLA4, GGH, CDX1, IL1B, TRPC4, CYP2C9, TRADD, GOT1, CCR2, MMP15, LBP, SEZ6L2, LTA, SLC17A2, FGF6, CDS1, RAG2, FADD, HLA-B, FEM1B, SH2B1, LEP, GHR, AIFM1, CD320, TMEM70, GUCY1B1, BCKDHB, SOX17, CASQ1, KNG1, CDC25B, ATPAF2, SLC17A1, ACADL, NR1H3, DESI1, A2M, FOXA1, ANG, DHCR7, GADD45A, CXCL2, MMP13, EDEM1, ACE, ATP6V1D, ADGRV1, ARG1, COL3A1, PKP3, SPIN2A, CCL13, ENO3, DCHS1, BATF3, KCNK5, SRD5A3, GSN, SCCPDH, NUDT15, PTEN, PTMA, LAMC2, RAMP2, NR1I3, ANGPTL4, IL3, HLA-A, ASS1, DGAT1, HADHB, SLC22A3, NAGA, ABHD5, ALOX5AP, ORM1, TNFRSF25, FADS1, KRT8, CASP1, MCOLN1, CEBPA, MPZL2, ST3GAL1, BMPR2, SLCO1C1, GPX4, SPI1, CCL4, ENO1, CLN8, DUSP8, PRTN3, GPX1, PPP3R1, PPFIA4, SH3BP5, SRSF5, MAT1A, TMEM38B, SIRT7, SORL1, RBP1, CASP10, SELENBP1, YIPF6, CYP2R1, CD28, GCK, CNR1, POLG, CPT1A, NOX4, HLF, TGM1, IKBKG, TM4SF4, TYROBP, CLIP3, GSTT1, GUCY1A1, MAPK8, BBS7, STAT1, CEBPB, JUP, PLIN2, NRP2, AGA, DDIT3, CCL19, TONSL, AUH, OSBPL10, ARSA, MTHFR, GSTM4, PGF, TBXA2R, PRKDC, GYS2, IL7, NPPA, SIM2, BCL2L10, CD14, NREP, IL12RB2, APOC1, GPM6B, HPD, IL1R2, HSD17B1, IGFBP1, IL37, SLC17A5, ACKR1, CPN1, PRKCH, LAMA1, CSF2RB, IL1A, IL17RA, TTR, HYAL1, CALCA, PLAT, CCL1, OTC, NFKBIL1, ARRB1, GSTM1, CACNG4, ENTPD2, COL4A6, TMEM164, CYCS, APOA1, NFKB1, SERPINI1, TMEM260, COL2A1, TNF, C1QB, ST6GALNAC4, ERAP1, KHK, MMP7, DGCR2, NSA2, HGSNAT, DNAJC12, CHRM3, OVGP1, ATP6V0B

Column: 13062_2020_288_MOESM7_ESM.txt--pr_gene_symbol
Caption: 66 genes (referred from now on as DILI landmark gene signature) (see Supplementary Table **7**)  Additional file 7
Genes (65): IGFBP3, VPS72, ELAVL1, KIF14, FOXJ3, GTF2E2, ETFB, ELOVL6, NMT1, GATA3, SSBP2, NPC1, EBP, PRR7, GTF2A2, ELP1, SPAG7, PPIE, ELAC2, TSEN2, TSKU, MRPS2, MLLT11, SCCPDH, MAP4K4, DNAJC15, GTPBP8, ARHGEF2, HK1, ACAT2, PDIA5, PSMB8, LGMN, CEP57, ARID5B, COL4A1, DPH2, CLSTN1, RXYLT1, ATF5, PYGL, RBM34, PIH1D1, ADRB2, RRP1B, NRIP1, IFRD2, CRYZ, ABCB6, COQ8A, COG2, TERF2IP, PROS1, NSDHL, IER3, TXLNA, SERPINE1, KAT6A, BZW2, NOS3, RSU1, YME1L1, DUSP3, MCUR1, RPA3

Column: 13062_2020_288_MOESM6_ESM.tsv--Gene_Symbol
Caption: “Biliary cirrhosis”, “Hepatitis, Drug-Induced” and “Liver cirrhosis” stand out for having an accuracy between **6**  Additional file 6
Genes (143): CNR1, PRKCB, ADRA1A, CYP2E1, RARB, CCR2, MMP13, NR1I2, HSPA5, RELA, NFKB1, SULT1A1, EDNRB, CHRM3, OGG1, C1S, MIF, CYP3A4, PRKDC, JAK2, HTR2B, PCSK7, F2, CYP19A1, DRD4, TLR7, IL6, EIF2AK2, FGFR2, AKT1, CCR5, SMAD3, ECE1, ROCK2, AGTR1, SLC22A8, APOBEC3G, TIE1, XDH, CHUK, CYP4F2, F3, UGT1A1, ESR2, PRKCA, TGFBR1, TLR2, MMP9, PTGS2, ABCC2, XBP1, ALDH2, GC, F7, ESR1, NOS2, PPARA, S100A4, SLC10A1, TP53, PRKCG, EPHX1, SHBG, CNR2, MMP8, KDR, MMP15, IL2, CXCR1, CYP11B2, CCL2, SERPINE1, DHCR7, SLC6A4, HIF1A, HBB, GLS, ADRB2, AR, CYP3A5, PARP1, TGFBR2, LOX, RUNX1, GLO1, TYK2, PLG, FLT1, ACE, RARG, MMP1, ALB, MMP7, CYP2D6, CELA1, CPT1A, SLC10A2, SRD5A2, ADH1B, CYP17A1, CYP1B1, PDE5A, ABCB11, BMPR2, CYP1A2, MMP2, TNF, NOX4, NPC1, RARA, SLC22A1, REN, ELANE, MMP12, GSTP1, ADRB3, BMPR1A, CFTR, CYP2C19, EDNRA, MMP14, MMP3, COMT, PPARG, NOS3, ADRA2A, NFE2L2, HDAC2, HSD11B2, CYP1A1, CXCL8, MAPK8, VDR, F9, SCNN1A, NR1H4, GSTA1, ADH1C, JAK1, KCNA5, ACVRL1, SERPINA6, MPO
